Paper: PMC8686664 (part 2 of 2)
Source: Rummagene, which extracts columns of genes from supplementary tables. Genes are given as human symbols even where the study used another organism, and not in the table's order.

Column: 12967_2021_3180_MOESM1_ESM.xlsx-Prior_Information-OSbrca
Genes (115): FAP, METTL13, AIF1L, TWIST1, RHBDD1, MMP9, PDPN, DHX32, SEC62, DKK2, FFAR4, PYCR1, PKM, KHDRBS1, TRIM21, BRCA1, ITGB3, TP53INP1, AGR2, ERBB2, HSF1, ZHX3, RPLP1, KIF11, RPS6KA5, PGK1, ACKR3, IFNG, ENG, PIAS1, EGFR, CIP2A, TNFAIP8, NECTIN4, CTHRC1, GJA1, BCL2L11, CCNA2, VTCN1, MAP3K20, ANXA3, CHP2, WWC1, SET, MSI2, POLD1, SMN1, KIF18A, FOXO3, CD44, CCNB1, CXCL12, HDAC9, PROM1, RRM2, NCOA3, STIP1, PDCD1, S100A4, LCN2, SLC16A1, ARID1B, SLC2A1, CD274, CD81, G6PD, PARP3, KAT2B, ZNF217, HSP90AA1, MET, SPP1, SPHK1, CDK9, RBM3, COPS5, KATNB1, RSPO2, MTDH, XBP1, H3-4, SYK, HSPA4, PKD1, ERBB3, DOCK4, RSRP1, SDCBP, LOXL2, HOXD3, PAIP1, ADAM33, CDH3, TNC, CA9, ANLN, PDGFRB, CTSD, SPAG5, CD151, YBX1, CAP2, DDX3X, PRKDC, NQO1, ALAD, HDAC5, KIFC1, PCGF2, GFPT1, CD82, BCL2, AOC3, CD24, CBX4

Column: 12967_2021_3180_MOESM1_ESM.xlsx-Prior_Information-scPrognosis
Genes (9): MKI67, KIF20A, TOP2A, KRT6B, KRT15, ASPM, UBE2C, HMGB2, CDC20

Column: 12967_2021_3180_MOESM1_ESM.xlsx-1633_union_gene-gene
Genes (1579): CAPN1, ATOH8, FOS, GP1BA, CAV1, RIMS4, MYT1, HSPB6, ADAM33, RHOXF1, PLAC1, MED12, TGFB1, SGCG, MTF2, RASSF7, C6orf15, VANGL2, PIK3R3, H2AC17, ZFP42, CR1L, HLA-DQB2, NOTCH2, STK11, FABP6, ZBTB7A, PCSK4, ENAM, CC2D2B, ANXA1, AKT3, MED28, CNTN1, TRHDE, RUNDC1, FAM91A1, EIF4ENIF1, NMUR1, E2F8, FBN2, CDH2, SLC30A8, KCNA4, DEPDC1, HS3ST4, H3-4, SPAG5, SYNJ2BP, GJA5, HES1, CCL11, NFKBIZ, SPP2, PDX1, FABP4, NOS3, HES6, LGI3, RDH5, SET, PDIA2, PLIN1, CSAG2, CUL4A, CDCA7, EPHA8, RECQL5, TCL1B, FAM135B, RPS6KB1, BDNF, FOXO1, CST5, SEL1L2, WNT2B, PRKCI, MYO3A, PLK1, MUCL1, KRT19, EPYC, DLX2, ALDH1L1, CIMIP2B, LPAR4, LBP, STIP1, TNNT1, ADGRG7, PDCD1, GPR55, BMP2, MST1, C1GALT1, WNT6, SMYD1, CT83, LRP6, GRM4, MAML1, HPSE2, TNNI2, ACSM2A, IFT172, NUDCD1, IL19, KCNJ13, EPB42, RBPJ, CELF3, UPK1A, NCOA1, SHISAL1, RAB5A, IGFBP5, OLFM3, BUB1, LPO, JAG1, ACVR1C, LRRCC1, CHRNA6, SLC2A4, MS4A15, KREMEN2, HELT, POFUT3, OR2B6, HBG1, GDF10, CIP2A, LDB2, INSYN2B, FZD10, CD19, PHKB, CST1, DLGAP5, ROBO1, CLEC4G, LIN28A, FCRLB, BCL2A1, POLD1, KIF14, RAC2, DDX6, ALB, CREBBP, B9D1, FGF22, MED27, ELF5, NCBP1, SHCBP1, EGFR, S100A2, PERP, CDC42BPA, NRARP, MEF2C, PAF1, ITIH2, MAGEA1, PYGO1, NCOA3, STAT3, TASOR2, SCN4A, TSPAN8, PSAPL1, HFM1, RIF1, IL23A, GNL3, ECEL1, RTF1, LPL, THBS4, DTX1, EFNA4, IGF2BP1, NEIL3, SCRIB, NELL2, GAD1, GARIN5B, CEL, CCR2, CDX2, GATA2, CFAP73, NUF2, SYT8, KCNB2, ZACN, CD300LG, KLF10, KLF15, CLEC4E, FBN3, MIA, RAC1, CSNK1A1, SMIM24, PYCR1, SEMA3C, FGF4, LGR4, GATA6, PCLAF, SULT1C3, CEACAM6, WNT4, MELK, SLC6A9, BMP7, PKD1, EPN1, FOXC1, PROX1, MYH11, FLT4, MAGEA4, CTNNB1, E2F2, PLXND1, ADIPOQ, AXIN1, CEACAM5, PYDC1, NR4A2, KCNA5, SPX, CCDC57, AKT1, FAP, FZD4, DKK2, PDPN, NR0B2, GLYAT, DTX4, SPHKAP, CPLX2, DERL1, KY, BMPR2, MAP2K2, APC2, ADAMTS8, PEAR1, SLC20A2, PTCHD4, MMP24, LDB1, TPX2, HSD17B13, ITCH, HOXA3, SFTPA1, CXCR6, GRIA1, GAS2, FAM180B, TMEM132E, PKD1L2, RTBDN, FGF17, NDP, NR5A1, FAT4, SEC14L2, OR7A5, CTR9, SPRR2E, SLC16A6, PAGE2B, PCMT1, REC8, ATP6V1B1, PLG, HBB, POU4F3, LHFPL4, ARC, SPDEF, CXCL10, SACK1D, RPLP1, CKAP2L, UBE2C, PLAC9, CDC25C, SFRP5, HLA-DRB1, KATNB1, KLHDC7B, RHBDD1, RFNG, CXCL2, SMAD2, LGALS12, AGT, DVL1, AXL, MID2, NTNG1, SIDT2, KLRB1, IGFL3, MEN1, PENK, FZD7, STAB2, GATA3, CCNB1, ERBB3, CYP2W1, FOSB, SAA4, ZNF423, TNXB, WNT7A, TMEM91, G6PD, PARP3, IGF1, PSTPIP1, TNFRSF8, C10orf90, EXT1, PCK1, AMY1A, CDK9, TCF7L1, APC, KISS1R, ACSM5, NKX6-1, AGXT, LGALS9B, CD274, NCSTN, ENHO, RLBP1, SLC26A4, COL11A1, EGFL7, ZHX3, AAMDC, DPT, TRAF7, SMC1A, SS18, SERPINA3, MKI67, PIK3CA, NKAPL, KIR3DL2, H2BC17, MAP2K1, LEF1, CHGA, GBP6, MYH6, HOXD3, ARID1A, TBX4, ABL1, PPP2R2C, LGALS2, CMC2, CD151, S100P, IL7, IFT74, MAFA, GAL3ST2, RDM1, TLX3, KIF1A, PIK3CB, CLCA4, CFD, CSF3, BAX, PRRX1, TPP1, RXRG, CHAC1, KHDRBS1, SALL4, DLX5, YBX1, MFNG, ECT2, CTAG2, PRSS3, GNG13, TCEAL2, FGFR1, ZNF716, KCNA2, FGF2, TRIM8, PSEN1, FBF1, KCNH3, FGF21, CTSK, LFNG, TRIM67, RFX3, BMPR1B, ELF3, PLIN4, MMP12, MMP14, HES3, PFKFB1, ZFP36L2, HOXC12, TBC1D10C, CXCL9, RPS6KA5, HMGB1, TAT, CYP4F8, RUMY4, CPA2, MLC1, CHRNA9, NOG, HCST, SMAD4, PAX7, CALML3, SIX3, TNNT3, S100A4, SFRP1, NEK2, PYGO2, FGF18, ABCD2, AGR2, CBX4, RAB6B, SLC35H1, CTAG1B, LRRK1, MSMB, MIB2, ZNF358, POSTN, HOXB13, HTR1D, CRYBG2, WNT2, INSYN2A, H3C14, BPIFA1, SCG3, IGFBPL1, EIF4E1B, KLK2, ALDH4A1, ROBO2, MMP1, COL26A1, ODAD3, ZHX2, ADGRG6, BCAN, MCM6, SRD5A2, EPHA1, DVL3, GJB2, TP53, CITED1, KLK3, FGF16, NIPBL, FOXM1, MMP10, CD27, GMPS, GYG2, TCF7, DLX3, PGK1, HLA-G, EPN2, CAPN9, WNT1, TNFAIP8, HORMAD1, LRP1B, TMC3, TRPM3, C7orf57, CD82, TGFBR2, AP2B1, HDAC5, TMEM231, NR1H4, ADRB1, SEPTIN1, BNC1, TLX1, PLN, F2R, DEF6, STK32B, CXCL11, SNORC, STAT1, TFF2, FGF10, SOD1, ENPP3, DES, KRT1, ROPN1, MASP1, IL22RA2, ADCYAP1, MAP3K19, PRDM14, MCOLN3, IGF2BP3, SLCO1A2, EBF4, PPP6C, EDN3, DLL1, MRAP, CSN2, MLXIPL, HEPACAM, KIF20A, GSX2, SMR3B, GJB6, BSX, KIFC1, AGTR2, KLB, WIF1, ERBB2, ORC6, SPDYC, WAC, SFRP2, LIPA, ADRA1A, ANO7, LVRN, RAPGEFL1, ORC3, MSLN, PROP1, PVALB, POU5F1, MED10, ZNF560, P2RY4, AKAP14, RFC4, GADD45B, EVA1B, GDPD5, NOTCH3, LRRC14B, PIK3R1, CYP2B6, PPP1R1A, CNTN6, SPOCD1, GPAM, EP300, OGDHL, MAML2, ADGB, ZPLD1, MED14, LMNTD2, CA6, CD44, ADRB2, DTX3L, DVL2, HSPB7, CDH19, NCCRP1, NLE1, FBXO40, SERF1A, IL31RA, YIPF6, TRH, PRAME, CAPSL, DACT2, YTHDF2, SOX9, VPS35, ZSCAN10, WT1, EZH2, FZD2, S100A7, ZDHHC9, EXD1, ANGPTL7, CTSD, FGL1, CDH22, FZD9, CIB3, HEY2, MIB1, MMP9, HOOK3, RBP4, ARAF, GSTA1, DNER, BCL2L14, TIMP1, C14orf180, ARRDC1, ANGPTL5, DLL3, TSPYL5, PCDHA8, DRC1, MMP11, HRAS, CSN1S1, ALAD, TNNC1, ETV2, VEGFD, H3C10, PTGDR, TBX2, GZMB, CDK4, TUBA3C, SCUBE2, CDC73, VTN, CD81, MERTK, MED7, RIPOR3, PTK2B, MAPK1, PGA4, WNT5B, NOD2, ATP8A2, ITGB3, APOBEC3D, GNAT3, SOX2, ZNF219, TOGARAM2, DBH, ATG5, NQO1, INHBA, CD46, TOP2A, CLRN1, ACACB, TVP23A, SLC6A4, KRT13, DAPL1, ADGRG4, MYC, SNX10, HSP90AA1, PNLDC1, MYOM1, ACE, TYRP1, WDR97, CXCL6, PORCN, MED30, HCN2, LRTM2, SHBG, BTNL9, POLK, ECI2, MED15, FGF7, NRAS, UBD, SLC47A1, TCN1, ROS1, WWOX, SUSD5, GSTM3, SGK2, TGFB3, MAGEA6, TRAF6, GLRA3, SLC23A1, DEFB132, LHX1, RPH3A, EIF4E, CCDC40, RRM2, DLL4, RARA, PDCD10, ARRB1, LHX9, HBA2, IGF1R, NEUROD4, HBA1, LALBA, SP1, NNAT, LRRK2, COPS5, HNF1B, TP53INP1, ABCB5, RAB3D, DOCK4, HSF1, TMEM200B, WWC1, CSMD3, MAPK3, PDE1C, GABBR2, SNAPC3, GPIHBP1, AASDHPPT, ALOX15B, MYH1, SNAI1, CD36, KLK14, DTX2, PAMR1, MAGEA3, MAL2, COMP, CD177, GCGR, COL10A1, LIG4, SEMA3B, AIF1L, P2RX6, TENM1, HES2, CDC20B, FXYD1, CDH18, SOS2, LRRC71, CCNE2, PPBP, EPAS1, ALKAL2, COL7A1, DPPA4, GPR180, CRHBP, TRMT2B, MAML3, LTK, ESRRB, TEKT1, ACADL, FOXA1, ASPM, HSD17B6, TDO2, MSI2, KIF18B, E2F1, SFTPB, NPR1, MYEOV, DLX1, CLEC18A, KCNJ16, HES5, CCNA1, GNMT, S1PR3, CCDC196, WNT5A, CA3, EPHX3, WDR77, HES4, SLC24A2, CST4, ESM1, LRRC3B, TUBA3E, UCHL5, BRSK2, SLIT1, IFNG, TFPI2, PITX1, SLC2A3, ASPA, PYGM, ACVR2B, CDKN1A, FAM20C, STAG3, CCNA2, GRIA2, ATOH1, ADAM29, IL1A, COL11A2, TCF7L2, OPRPN, MET, SPHK1, CNN1, UBXN11, CYP4F3, TGM2, CSNK1A1L, CNGA2, ECRG4, GFAP, TRIOBP, CIDEA, CLEC5A, FAM181B, SFRP4, CAMP, GMDS, GABRQ, BAK1, EMILIN3, HNF4A, MESP2, STRC, MESP1, IL6ST, RASSF2, HEYL, GPX3, GATA5, FGF6, KCNE1, AKR1C1, SCARA5, UGDH, SOX4, HSPA4, IL17B, SHC2, GBX2, RFX6, RAD21L1, LEP, ATP7A, SPI1, LIPE, H3C8, BMPER, OVCH2, GRIA4, SYCE1, CIMIP1, BRCA2, NFKBIA, DDB2, ABCA10, VHL, SHH, TPH1, FGF5, FGF3, ESR2, NOTCH1, CLDN19, CCL24, IQGAP3, PTH, DTHD1, LIN9, CBLN2, MAGEA2, NPY2R, BCL9, SOX11, FGF20, XCL2, UPK3A, AP3M2, FANCD2, CXCL5, FRAT1, IRS4, SOWAHD, DCUN1D4, MPZ, TIMP4, MDK, GCNT3, CSAG3, BCL2L11, KRT6B, SHC3, VTCN1, LIF, CHRM3, PRAC2, PAPPA2, CCDC74A, GABRA4, DDX3X, WNT9A, WNT8A, GATA4, FGFBP2, CLBA1, DQX1, PGA5, PAX6, TMEM151A, IGFBP6, FHL1, MT3, JUN, FOXD3, ZNF250, FRZB, CALY, EPO, SEZ6L, NIBAN2, TMEM145, ROPN1L, CST7, BHLHE41, MICAL1, PKHD1L1, SKA1, SHC1, BCCIP, NBPF6, ENG, MAB21L4, SMN1, KAT2B, RARB, SCGB3A2, TNMD, CLEC3B, WNT9B, RBM15, HEPN1, AOC3, LRTOMT, SMC3, KRT4, BMP6, GYS2, GDF5, PCGF2, ANGPT4, TTC24, MUC21, SPINK4, G0S2, SPIB, FZD6, MDM2, NAT1, ALDH3A1, BMP5, PI16, NKAIN1, MMP20, TMEM132C, TEX15, DMBT1, KLHL31, C1orf226, TET1, FRMD1, NKAP, SDC1, GABRA3, KIAA0408, PRSS12, HLA-DQA1, PSEN2, NAPSA, PLPPR5, DCT, PCM1, FIBCD1, GRB2, SCYL2, PAIP1, HAPLN1, ANXA3, ORM2, PIK3R2, CCL18, NKG7, TSPAN5, PZP, HDAC9, E2F3, GPR139, FGF19, SLC19A3, CCL7, CHD7, LRRC15, KDM7A, SEL1L, DCK, KRT37, IDO1, TSPAN14, HEY1, TRPA1, PRDM16, DIAPH3, CNTNAP2, EMX1, DGAT2, SLC2A1, TNNI3, PRC1, NKX2-2, FOXJ1, SLC7A10, FGF23, KIF2C, CENPF, PTP4A3, PAK5, GABRD, UHRF1, HJURP, WNT3A, SERTM1, CBFA2T2, MEF2B, DIS3L2, CSAG1, HIF3A, HEXD, SYK, CSNK1E, IHH, PDGFRB, TNFSF11, GFPT1, CCNI2, LHX2, DTX3, VIT, KCNIP2, CENPA, EREG, UNC79, NHERF1, PITRM1, FGFBP1, PTPRCAP, CDK6, PGR, GJB5, GPLD1, NDST4, NWD2, CASP14, SLC35C1, MEI1, TMEM270, RAF1, KIT, UGT1A7, PRRT4, XBP1, AADACL3, NUSAP1, FZD5, FOXE1, ZIC3, KCNH1, ENTHD1, ITGB1BP1, CXCL13, CDX1, HHATL, SCT, ELANE, CNIH2, BEX1, AADAC, FGF8, VCX3A, FAM25A, ACP5, ACTL8, GADD45G, EGLN1, PSME1, KCNC1, NEURL1, CGA, CA4, SNAI2, AQP7, NOX4, WNT16, CYP2A6, NMU, SLC25A32, BBC3, SPATA46, FEZF2, ROPN1B, ADGRF4, SATL1, DPP6, ACTG2, SPP1, SLC36A2, PRG4, ANKRD2, CD52, ANXA4, FOXP1, SLC9C1, NKX2-5, S100B, RTN4RL1, ZBED2, SLC4A4, S100A7A, NPTX1, MYBL2, QRFPR, LSM1, CPA1, NDC80, SOS1, DLK1, SAG, IZUMO4, SIX2, PTK6, NOS1, TCP11, SKI, PALM2AKAP2, IL2RA, EPHA2, VSTM2A, ESRRG, SMO, SPC24, RGL3, FOXO3, SLC4A7, SDCBP, ADH1B, SEC62, CCND1, YAP1, SLC35A5, KDM6A, BCL6, GDF9, LRP5, WNT8B, BEND6, TWIST1, TDRD9, LIX1, METTL14, CLDN10, TEX19, CEP55, ARG1, GP2, MAGEC2, SORBS1, ABCA8, CUX2, LIME1, BHLHE40, DIO1, SYT5, HBG2, MTOR, NR2E1, TROAP, DCSTAMP, VGF, SPSB4, CYP4F12, GSK3B, TMPRSS5, BMP3, RUFY4, EXO1, RB1, USH1C, TRDN, PDPK1, MTDH, JAKMIP2, HPD, SRRT, ITIH5, RBM3, MYO7A, PGAM2, GALNT11, ITPKA, PAFAH1B1, ALAS2, CAVIN2, PBK, IGSF1, APOD, NOXO1, LRRN4CL, NODAL, KLF5, NANOG, DLX6, DTL, MYBPC1, FLT1, RPRM, NXPH1, LAMB4, NCAN, POFUT1, HDC, KRAS, FZD8, SLC3A1, CPB1, LCN2, CELA1, ZNF217, BCL9L, WNT7B, RIIAD1, PPP1CA, GZMH, SPEN, GABRA1, SAMD13, SERPINA1, MSANTD3, ZNF675, DLK2, CYTH1, IBSP, BGN, PGA3, CDC20, TSLP, APH1B, PTGES3, SAA2, ORM1, APP, DPAGT1, MUC2, COX6B2, POTEC, EXTL1, GPR25, CHP2, WDR12, APOB, ADGRD2, ADAM17, TEKT2, IGFL2, NOTCH4, CXCL1, HSD11B1, EMC2, CST2, KLRC1, PELO, CDH20, MS4A7, TMEM215, CYP3A4, TSLIG3B, PIWIL2, FGFR2, PRKDC, TMEM74B, METTL3, GLI1, ADRA1D, CYP1A1, NKX3-2, TTYH1, METTL13, SYT13, NCDN, PKMYT1, GOT1, LYVE1, MYOC, TFR2, B3GALT1, TACC2, GLP2R, SLC27A2, PDK4, ASCL1, TMEM190, SLC16A1, AAK1, IL20, MED21, CCL5, SLC22A12, UPK1B, SLITRK6, ATP1A3, CRIPTO, ABCA9, PGBD5, KIF11, CAMSAP1, NEUROD1, TGFB2, TMC1, CD74, NFKB2, CA9, ADH7, CA2, ITGA7, MAP1LC3C, NAA50, GRIA3, PIAS1, CHRDL1, MORN3, HIF1AN, SNTN, ASCL2, ATG4A, RYK, RIPPLY2, TUBB2B, GADD45A, TTC29, FABP7, HOXA5, RASGRP2, CSPG4, PTH1R, KLHL1, SORBS2, ZMIZ1, ATP2B2, WNT10A, CILP2, FGF9, ARPP21, PDE3B, MEPE, CLEC3A, PCARE, PCP2, CLCNKB, PCOLCE2, TNFRSF13C, SOX17, HMGB2, MAGEB2, RXRA, SALL1, PROK1, JAG2, LHFPL5, BAMBI, PTEN, ANLN, OXCT1, TUBA3D, PI15, CDO1, EOMES, ACVRL1, PSME2, LRRC69, SRC, TUBA4B, TBX3, RYR2, RDH16, CFAP52, BMP4, TYMS, DISP2, BRAF, RERGL, HIF1A, APH1A, CDH6, COL9A3, ABCC12, GZMM, PADI4, RBM20, PON1, NSG1, ADK, LHCGR, WNT11, PCDH11X, KIR2DS4, RAB18, CTHRC1, ONECUT1, OXTR, TMEM100, SLC5A8, FSD1, SGO1, TMEM156, CCN4, CFAP47, SLC6A20, CIDEC, CES1, NXNL1, SAV1, FRAT2, TRIM21, CYP24A1, CLEC6A, BRCA1, SCRG1, RNF186, PGC, NOL3, NANOS2, ERH, SLC13A5, TREML2, PBX1, LOXL2, ADH1A, RPE65, PVRIG, CEBPA, WNT3, RARG, TAPBPL, GJA1, KIF18A, GNAZ, TNC, FANCC, ESR1, PIK3CD, EFNA2, CEMIP, AKR1E2, HTR1B, CYP4A11, FCER2, GUCY2D, ADH4, ITLN1, ARID1B, LOXL4, NTS, EGF, GPD1, WWP2, WNT10B, SETD6, MMP13, KCNJ3, MCPH1, XKR9, PROM1, BCL2, PLA2G2D, NEURL1B, FZD3, NOS1AP, SPATA20, INSM1, ANXA8L1, CXCL12, FOXQ1, COL4A2, ZIC5, AKT2, RSPO2, CDH3, CSN3, CAP2, BMPR1A, RPS6KB2, STXBP5, PDZD7, KRT15, CLEC18C, SHISAL2A, DSPP, TNFRSF14, PSENEN, ADAM10, DIXDC1, TP63, HES7, PLPP4, CD24, KIF4A, MS4A8, KLF4, FBXW7, ZNF683, VPS72, OPA1, COL9A1, TFF1, SHC4, CDHR4, MITF, PIGR, ITGAX, DHX32, LEO1, ATP1A2, SEC24B, FZD1, SLCO1B3-SLCO1B7, PRDM1, A2ML1, TRARG1, AXIN2, RSPO3, FGF1, SNW1

Column: 12967_2021_3180_MOESM1_ESM.xlsx-1142_gene_in_RegNetwork-gene
Genes (1131): LEO1, KLHL1, TSPAN5, TNMD, FOXP1, NLE1, MED10, SOX2, LGALS12, MEN1, PYDC1, CD19, LIPA, DIAPH3, SCG3, MYO7A, CA6, PRKDC, PRAME, IGF2BP3, DBH, HSF1, RTBDN, RARG, IDO1, FAP, ATP2B2, ZNF358, CENPA, MAGEB2, RFC4, FIBCD1, SLC47A1, MED21, AGXT, MYOC, ADK, SPC24, MESP2, ZNF219, ITGB1BP1, CD36, FGF8, CYP4A11, NHERF1, TGFB3, CDX1, OXTR, NAT1, SFTPA1, GP1BA, CXCL5, EGFL7, GSX2, SOX11, CCNE2, TYRP1, ADRA1D, GMDS, NPR1, CR1L, DLX2, AOC3, CDX2, TMEM200B, SPIB, CXCL1, FGF6, FZD9, CBFA2T2, RARB, IRS4, PLXND1, PKMYT1, TGFBR2, ALDH3A1, BMPR1A, PDGFRB, FRMD1, IHH, PTEN, NOG, ATP1A2, POU5F1, HCST, HBG1, ERH, LGR4, CYP3A4, PCDHA8, CYP1A1, TNNT1, MAPK1, SORBS1, APOB, CA9, ARRDC1, CHGA, MSI2, GAD1, VTN, WWP2, NOTCH3, SMYD1, VANGL2, BRCA2, TUBA4B, EIF4E, APOBEC3D, CLDN19, FOXA1, PIAS1, ASPA, TSPAN14, HDC, TFF2, LEP, TMEM145, HES7, PIK3CB, EMX1, MAPK3, NCDN, WNT5A, PORCN, NFKB2, TAPBPL, LGALS9B, EPAS1, POLD1, BCL2, SACK1D, WNT7B, PRDM1, MKI67, PDCD1, CDCA7, GJB5, ALB, SNAI2, ROS1, TSLIG3B, DDX3X, GBX2, NDC80, RPS6KA5, HSPA4, TNFRSF13C, SYK, FGF18, EIF4ENIF1, UHRF1, NCBP1, F2R, KCNA4, SLC26A4, ANXA4, SLC35C1, EZH2, RAC2, NR2E1, MAML2, SHC2, WNT10B, KCNA5, MED28, MYC, HES5, TRH, PTP4A3, CDH3, SCRIB, C7orf57, RAB5A, ZDHHC9, WDR77, HS3ST4, EPHA1, SPI1, MCM6, ARRB1, CD151, LIPE, LRTOMT, CIMIP1, CGA, PIK3R1, DVL2, HNF1B, PRDM16, UCHL5, GRM4, SOS2, GFAP, MS4A7, CUX2, CCNA1, SPEN, SYT8, RFX6, EOMES, RXRG, SFRP1, AXL, IGF1, ACE, HTR1B, RRM2, LHCGR, RDH16, CYP24A1, P2RY4, KRAS, LPAR4, BHLHE41, GJA1, BAX, CSNK1E, FGF7, PCSK4, DCUN1D4, HMGB2, ESR2, GADD45A, UPK1B, HEY2, MED30, DERL1, SLC27A2, EPO, CTAG2, RSPO2, WNT2, RBM15, NOL3, CCND1, KLF10, MLXIPL, SLC4A4, AGR2, ABCD2, SLC25A32, FEZF2, ARC, NELL2, IL20, KHDRBS1, IL2RA, CPA2, BEND6, BGN, GADD45G, B3GALT1, SRD5A2, FABP6, NR5A1, CEL, BCL9, MMP13, CCL11, CTHRC1, PSME2, BCL2A1, PSEN1, TRIM8, H3-4, GABRA1, SFRP4, TNFSF11, CRHBP, PCP2, SEL1L2, NNAT, PCM1, LTK, CASP14, AIF1L, OPA1, PALM2AKAP2, THBS4, ACACB, KLF15, GAS2, SPP1, SLC35H1, CITED1, ESRRB, GRIA1, HOXC12, PYCR1, CCNA2, PBX1, KDM6A, FZD2, COL9A3, EDN3, HSP90AA1, NIBAN2, AXIN1, STAG3, CLEC18C, GPR55, PTK2B, ALAD, CPLX2, SERPINA3, PDCD10, RUFY4, ETV2, FOXO3, KIF20A, KLF4, RHBDD1, BRCA1, ZIC5, CD74, CDHR4, SFTPB, MT3, ZNF217, XKR9, BRSK2, MUCL1, RTF1, TEX19, HBA1, HAPLN1, SORBS2, MMP14, CD44, H3C14, SHBG, SALL4, CNN1, FGFR1, VHL, STIP1, COL11A2, FBN2, HTR1D, MAGEA3, TNNI2, MED12, FGF21, YTHDF2, CCDC57, FXYD1, TMEM132E, SS18, MAP2K2, PROK1, MID2, CD82, C1GALT1, PDPN, FOXQ1, DTX2, EGF, DOCK4, SMC1A, PRRT4, ADAM10, HBA2, PTH, CREBBP, RUNDC1, HEPACAM, ARAF, WNT1, LIME1, IL6ST, PIK3R3, EMILIN3, FRAT2, NOS1, CFD, IFNG, MYEOV, SNW1, FOXO1, WNT9B, HES2, CES1, EIF4E1B, MELK, GMPS, NCAN, ERBB3, FLT1, GPX3, ANXA1, FHL1, ELANE, CYP4F3, POU4F3, A2ML1, FCRLB, NKX6-1, SEPTIN1, FOXC1, FOS, PTK6, H3C10, SLC30A8, ITPKA, DLK1, FGF9, PSEN2, PIK3R2, PAX6, RAF1, PDX1, NFKBIZ, LPO, HCN2, HEYL, MST1, LHX2, TCF7L2, IGF2BP1, PCK1, TRPM3, BMP2, FABP4, BNC1, HPD, WNT8A, MSMB, LRRC3B, KLK3, CSF3, PTGES3, DLX6, WNT16, SLC22A12, TNXB, ANLN, CSAG1, KCNJ3, NRAS, B9D1, RAC1, PAPPA2, SMN1, SNX10, MYBL2, PBK, PLG, ANGPTL5, CHRDL1, ZHX2, HOOK3, SLC16A6, ITGAX, LFNG, TPP1, GATA3, TCF7, MITF, PRC1, CDH2, ROBO1, LGALS2, LRRK1, NAPSA, MASP1, NKX2-5, SOX9, APH1A, KREMEN2, DTX3L, KRT15, ARID1B, PLA2G2D, RAB18, HLA-DQA1, DVL3, MAGEC2, EPHX3, NQO1, PYGO1, GATA4, HDAC5, GABRA3, WT1, CXCL2, GRB2, TCF7L1, CST5, NCCRP1, MYT1, ATOH1, CDC20B, EPHA2, CCL5, PLK1, MAML3, CAPN1, ABCB5, CCN4, AP2B1, TPH1, BRAF, SLC2A4, SEC14L2, TMEM156, ATP1A3, HHATL, NOS3, SHC1, ZFP36L2, PI16, SPDEF, BMP4, CD46, NRARP, FGF22, TGFB1, HES3, PGBD5, LOXL2, FRAT1, GATA5, CSNK1A1, TBX2, RPLP1, FBF1, CCL24, LSM1, TRHDE, FGFR2, PITRM1, S100A4, WNT5B, TUBB2B, SKI, CTNNB1, CDC73, COL4A2, ITGA7, DLL1, GLYAT, UPK3A, SPAG5, CDK6, ZSCAN10, TWIST1, RASGRP2, CXCL11, RBP4, SP1, DLK2, JAKMIP2, C10orf90, ADRA1A, TGFB2, TMEM190, RFNG, CAP2, LPL, PRRX1, HES1, NUSAP1, PGR, KCNC1, LDB1, NFKBIA, ATG5, DLX5, KISS1R, VPS35, CEACAM6, ORM1, HDAC9, NKX2-2, NOTCH4, LIN9, LBP, E2F3, SIX3, DTX3, ESRRG, IL31RA, E2F2, CXCL9, COL11A1, ATOH8, TFPI2, CD52, PPP6C, MAGEA6, FAT4, CCL18, ACSM5, ADAM17, NEUROD1, GPR180, HSD11B1, CHRNA6, SIDT2, AKR1E2, ESM1, PCDH11X, BCL9L, JAG1, AP3M2, IL19, ZPLD1, PERP, CHD7, ALOX15B, ACTL8, KRT19, KIF2C, KLHDC7B, FBXW7, RFX3, BMPR2, HSD17B13, MMP9, REC8, SHH, PTH1R, DIO1, ZACN, TLX3, JUN, SOX17, LRRK2, DCT, ASCL2, DIXDC1, VSTM2A, ENG, KRT13, PGK1, ACVR2B, TIMP1, IGFL3, GOT1, CNTN6, NCOA3, AKT1, RBPJ, MMP12, CXCL13, NUDCD1, MAL2, CDK4, TCEAL2, CEACAM5, ANO7, WNT7A, CCL7, PIK3CD, NOTCH2, PGC, CD274, CDK9, CALML3, CDKN1A, SDCBP, TP53INP1, WNT9A, DLX3, HELT, TREML2, WNT2B, CPB1, AXIN2, SMC3, MAGEA1, FCER2, SDC1, SNAPC3, HRAS, HES4, KRT4, CHAC1, PDIA2, TMEM100, LIX1, ECEL1, PENK, CTSD, DPAGT1, CSNK1A1L, TUBA3C, GALNT11, NEK2, SET, KIF18A, MAML1, TMEM91, ZNF423, OXCT1, TNFRSF8, SCT, BBC3, CAMSAP1, CHRNA9, ZBED2, BMP5, FOSB, CXCL6, SGK2, WNT6, HORMAD1, DEF6, DQX1, BMP7, COL7A1, SPATA20, GFPT1, S100A7, ONECUT1, IL1A, RXRA, SLC2A1, TMEM151A, TROAP, FLT4, JAG2, CXCL12, WNT3A, GATA6, LIG4, AGT, HNF4A, AKT2, ASCL1, ADIPOQ, CNTN1, BCCIP, EGFR, FZD7, PDZD7, RYK, SMAD2, HOXB13, EXO1, SLC19A3, CEBPA, IGFBP5, IGFBPL1, ITGB3, LCN2, EPN1, SHC3, KATNB1, BUB1, LHX1, APP, HPSE2, SERF1A, AKT3, PLIN1, NTS, FGL1, MFNG, PDE3B, MDM2, SLC6A4, IL23A, BCL6, IL7, CLEC5A, GADD45B, ATP6V1B1, METTL3, KAT2B, MDK, DMBT1, AGTR2, HOXA5, PSTPIP1, NAA50, BTNL9, AKAP14, CTR9, SOD1, WNT3, MIB2, CBX4, PLIN4, AKR1C1, SEMA3B, RASSF7, DVL1, LHX9, TIMP4, PCGF2, DDB2, EREG, SLC2A3, NR4A2, GNL3, NEIL3, GRIA4, TBX3, RARA, SYT5, FZD10, FGF17, PROX1, SFRP2, PDK4, CDC42BPA, NMU, CDC20, EPHA8, DHX32, CST4, S100A2, SIX2, CA2, ESR1, DLL4, PCMT1, NXPH1, PIK3CA, ZMIZ1, TSLP, MAGEA2, SLC16A1, RPRM, ACP5, KIAA0408, ADRB2, HIF1AN, APC, RIF1, UBXN11, HOXD3, HEY1, GAL3ST2, SRC, SLC20A2, PSME1, RPS6KB1, FZD8, ECT2, GNAZ, TRAF6, GDPD5, RUMY4, LRRN4CL, RSPO3, SLC24A2, FANCD2, NR0B2, CAV1, KIF14, GLP2R, ELF3, UBE2C, YAP1, DTL, GLI1, DGAT2, FZD4, VIT, ENPP3, LIN28A, ZHX3, KIF4A, SPDYC, CAMP, RB1, INSM1, NR1H4, PKD1, PPBP, MS4A15, EPN2, GYS2, TCP11, NOTCH1, PAIP1, WNT11, EPB42, KIFC1, TAT, RGL3, TNFRSF14, TNC, SOS1, CSPG4, GATA2, MED15, LRRC14B, GABBR2, ADRB1, GDF9, C1orf226, MED14, HSPB6, TGM2, ODAD3, TFR2, HLA-DRB1, C6orf15, MMP1, NCSTN, FGF16, WNT10A, CXCL10, SAV1, SPHK1, CIDEC, SLC35A5, LOXL4, RAB3D, AAK1, SEC62, HLA-G, HIF1A, MYH6, ACVR1C, STAT1, DLX1, G0S2, WWOX, SYNJ2BP, DLL3, WWC1, TEX15, SLC6A9, IGSF1, TACC2, CENPF, HIF3A, CDC25C, SMAD4, POSTN, IGFBP6, SLC4A7, TRMT2B, TRAF7, RBM3, NOD2, LHFPL4, PRKCI, MAFA, POLK, RAPGEFL1, RPE65, DES, TNNT3, ERBB2, CA4, KIF11, CCNB1, LEF1, RDH5, MET, PYGO2, TP63, MTF2, HMGB1, TMEM132C, XBP1, ADH7, CYP4F12, LRP1B, FGF20, ITCH, KCNJ16, PDPK1, PRG4, LIF, ANKRD2, KLF5, APC2, RECQL5, CCR2, ABL1, GPD1, ARPP21, RTN4RL1, TNNI3, TP53, MEF2C, KY, HES6, PSENEN, KRT37, ZIC3, WAC, SLITRK6, TYMS, XCL2, H2BC17, ITIH2, S100B, TNFAIP8, GJB2, ANXA3, FOXD3, CDH20, TRDN, SHC4, CYP2B6, FANCC, HOXA3, COMP, SLIT1, SCYL2, PPP1CA, NOXO1, EGLN1, ORM2, ZFP42, ALDH4A1, ARID1A, MAP2K1, RPS6KB2, ADH1B, LRRC69, DPP6, RIPPLY2, MMP10, CST1, KIT, DCK, AASDHPPT, CSN2, NKG7, KRT6B, H2AC17, FZD5, CLRN1, PKHD1L1, DACT2, WNT4, UGDH, MICAL1, PFKFB1, TNNC1, SLC13A5, E2F8, P2RX6, PIGR, INHBA, WDR12, KCNA2, KCNIP2, RASSF2, IBSP, AQP7, EXT1, FGF1, PCOLCE2, FGFBP1, PPP2R2C, H3C8, PI15, BAK1, CLCNKB, SERPINA1, SAA2, NIPBL, IGF1R, TSPAN8, SALL1, MMP11, CNTNAP2, GPR25, DSPP, BMPR1B, KCNH3, CUL4A, SYT13, MED27, SMO, BCL2L11, TBC1D10C, STK11, DNER, LDB2, RBM20, GSK3B, KIF1A, E2F1, STAT3, KRT1, DTX4, BMP6, BHLHE40, TFF1, FGF5, EP300, COPS5, PAX7, BDNF, GPLD1, NANOG, ZBTB7A, CTSK, NOS1AP, NCOA1, PARP3, SEMA3C, S100P, SNAI1, WNT8B, YBX1, ADH4, TOP2A, TRIM21, PAFAH1B1, EXD1, DTX1, MTOR, KIF18B, MUC2, SEL1L, SOX4, GLRA3, ACADL, PROM1, PITX1, SETD6, FOXM1, ALAS2, PHKB, PYGM, VGF, TBX4, IL17B, ACVRL1

Column: 12967_2021_Article_3180.nxml--Gene_symbol
Caption: relationship between those six DEGs and BRCA chemoresistance. The results are shown in Table **5**  The relationship between six DEGs and chemoresistanceCELPGK1PTGES3RAPGEFL1SERPINA1WWOX
Genes (6): PGK1, RAPGEFL1, CEL, SERPINA1, PTGES3, WWOX
